Gene lists read by software from the paper's tables and supplementary files (Rummagene). Names were converted to human gene symbols, whatever the organism studied; row order is not kept.

Genes (87): ALAS2 ALDH3B2 ALKAL2 ANKS6 AP3B1 AP4M1 ARHGAP32 ATP13A2 BEND4 CCN1 CCR7 CD109 CD2 CD247 CD3D CDC42SE2 CIBAR1 COX7C CPM CRTAP CRYBG1 CTC1 CYP2E1 DDIT4 DHCR24 DOCK1 EDNRB EFCC1 EMP2 ENAH ENPP2 ENSA ERICH1 F2RL1 FAM124B FAM133A FAM171B FAM20A FAM24B FGD5 FKBP14 FZD6 H3C10 HBM HMGA2 HSPB1 HSPD1 HTRA3 IFITM3 IFT52 KBTBD4 KDM5B KLRB1 LAPTM4B LOX LRATD2 MEPCE MTFP1 NCOR2 NPRL2 NSA2 PHF3 POGLUT2 PRXL2A PSMA3 RAB21 RPL13A SAR1B SEMA3C SH3PXD2B SHANK3 SLC2A5 SLITRK5 SMTN SOCS2 SPOCK3 STK33 SYVN1 TMEM220 TOMM7 TPD52 UBALD1 UBE2B UQCRH ZDHHC2 ZNF883 ZNG1A
Column: Table_1.xlsx-Sheet1-Gene_ID
Caption: 123 variables (absolute age, age ≥ 65, and the expression of 121 probes) ( **Supplementary Table 1**)  Characteristics of the different random forest models created at the different significance thresholds. Error rates (1-concordance) are provided for predictions of survival at 1, 2, 3, 4, 5 and full follow-up periods  Click here for additional data file

Paper: PMC8040929
